Paper: PMC7259615
Gene lists read by software from the paper's tables and supplementary files (Rummagene). Names were converted to human gene symbols, whatever the organism studied; row order is not kept.

Column: pone.0233717.s001.xls-Normal_vs_Tumor_COAD-Gene_Symbol; pone.0233717.s001.xls-Normal_vs_Tumor_COAD-Gene_ID
Caption: list of upregulated and downregulated genes of TCGA-COAD and TCGA-LUAD datasets was presented in **S1 Table**  The expression level analysis of upregulated and downregulated genes between tumors and healthy samples in TCGA-COAD (n = 107), and in TCGA-LUAD (n = 87) datasets in the training set.(XLS)  Click here for additional data file
Genes (90): HDAC11 AARSD1 ARPC3 SAE1 RPL21 CFTR ARPC1A RANGAP1 FAF2 MSN MAST3 UBE2I AURKA IARS2 CLN5 GOLT1B HSD17B10 TPRKB HARS1 HSPA5 PRMT5 SH3GLB2 RPL32 EEF2K GTSE1 DPP8 P4HB VCP NIF3L1 ILK NACA2 WARS1 OSGEP UBQLN1 NOS2 SH3GLB1 RPA2 CLN3 ACTR2 NSUN2 TP53RK RAF1 CALU MTR CEP250 PLIN3 ARPC2 PRKAR1B UBA2 PRKACA EGFR AARS1 DBN1 HSF1 DUS3L TMEM165 RDX CAVIN3 UBQLN2 ACTR3 TCTN3 ARPC5L ARAF MCM2 PDLIM5 ARPC4 ARPC1B OBSL1 GAA HSPA4L XRCC3 ATF2 CTNNAL1 SARS2 PTGES3 NPM1 ASPM IQCB1 TCTN1 CEP76 THG1L SH3GL1 PRKN PPT2 CLGN TPD52L2 LIMK2 PRPH RPRD1B FBXO6

Column: pone.0233717.s001.xls-Normal_vs_Tumor_LUAD-Gene_Symbol
Genes (93): CEP76 ARPC4 PDLIM5 CLN5 GOLT1B P4HB SLC35E2B ARPC5L DBN1 HARS1 ILK ASPM VCP ARPC1A CLN3 PLIN3 SARS2 PRKAR1B UBQLN1 FBXO6 TP53RK ACTR2 CLGN EEF2K NOS2 RAF1 RPRD1B PRKN SH3GL1 UBQLN2 PRMT5 OSGEP XRCC3 TPRKB MCM2 MTR EGFR THG1L PRPH LIMK2 RPL32 TPD52L2 SAE1 ARAF DUS3L NTRK1 HSP90B1 FAF2 RPL21 NACA2 CEP250 CALU IARS2 ACTR3 UBE2I GTSE1 NSUN2 NIF3L1 MAST3 AURKA PTGES3 IQCB1 ATF2 WARS1 HSPA4L OBSL1 SH3GLB1 MSN HDAC11 UBA2 ARPC2 AARS1 RANGAP1 HSPA5 PPT2 CFTR DPP8 NPM1 SH3GLB2 RPA2 ARPC1B CAVIN3 TCTN1 AARSD1 ARPC3 GAA RDX HSF1 TCTN3 PRKACA CTNNAL1 TMEM165 HSD17B10

Column: pone.0233717.s001.xls-Normal_vs_Tumor_LUAD-Gene_ID
Genes (91): IARS2 XRCC3 PRMT5 RPL21 HSPA5 CLGN HSPA4L VCP RPRD1B ARAF UBE2I OBSL1 P4HB GOLT1B CTNNAL1 TMEM165 PRKAR1B SH3GL1 ARPC5L MAST3 NOS2 ASPM DUS3L GTSE1 SARS2 NSUN2 PRKN CAVIN3 SAE1 ARPC1A TPD52L2 FBXO6 PTGES3 SH3GLB1 ACTR2 DPP8 HSD17B10 MTR CFTR ACTR3 RAF1 CEP250 UBA2 FAF2 PRKACA NIF3L1 NPM1 EGFR MCM2 PPT2 UBQLN1 AARS1 THG1L ILK LIMK2 RDX DBN1 PRPH AURKA TCTN1 CEP76 MSN IQCB1 OSGEP HARS1 TPRKB HDAC11 ARPC3 NTRK1 CLN3 TP53RK PDLIM5 CALU WARS1 TCTN3 NACA2 RPL32 RANGAP1 GAA EEF2K UBQLN2 AARSD1 ARPC2 ARPC4 CLN5 RPA2 ATF2 SH3GLB2 HSF1 ARPC1B PLIN3
